Source: Rummagene, which extracts columns of genes from supplementary tables. Genes are given as human symbols even where the study used another organism, and not in the table's order.

Genes (34): JPH3 XYLT1 NOTCH2NLC ATXN7 THAP11 TAF1 CACNA1A LRP12 C9orf72 DMPK NOP56 FXN NIPA1 COMP FGF14 ATN1 AR PRNP RFC1 GIPC1 RILPL1 ATXN1 ATXN3 TBP PPP2R2B BEAN1 DAB1 ATXN10 HTT PABPN1 ZFHX3 CNBP FMR1 ATXN2
Column: 41531_2025_1188_MOESM2_ESM.xlsx-Supplementary_Table_1_loci-Supplementary_Table_1_Summary_of_RE_loci_included_in_this_study

Genes (28): CNBP GIPC1 ATXN1 DAB1 CACNA1A COMP TBP ATXN7 AR FXN PRNP TWNK XYLT1 RILPL1 ATXN10 HTT JPH3 FGF14 NOTCH2NLC C9orf72 NOP56 RFC1 DMPK ATXN3 PPP2R2B THAP11 PABPN1 ATN1
Column: 41531_2025_1188_MOESM2_ESM.xlsx-Supplementary_Table_1_loci-Unnamed_1

Genes (31): AR ATXN3 TBP ATXN2 DMPK ATXN10 ATN1 THAP11 NOP56 CACNA1A GIPC1 LRP12 NOTCH2NLC CNBP JPH3 RILPL1 HTT ATXN1 TCF4 COMP XYLT1 FMR1 FXN FGF14 ZFHX3 TAF1 ATXN7 NIPA1 PPP2R2B PABPN1 PRNP
Column: 41531_2025_1188_MOESM2_ESM.xlsx-Supplementary_Table_2_RE_summar-Supplementary_Table_2_Summary_of_the_number_of_REs_detected_in_the_AMP-PD_and_LBD_cohorts; 41531_2025_1188_MOESM2_ESM.xlsx-Supplementary_Table_3_RE_summar-Supplementary_Table_3_Summary_of_the_number_of_REs_detected_in_the_AMP-PD_and_LBD_sub-cohorts

Genes (28): ATXN7 HTT CACNA1A ATXN10 ATXN1 PPP2R2B JPH3 TCF4 TWNK FGF14 PABPN1 RFC1 THAP11 RILPL1 FXN NOP56 XYLT1 NOTCH2NLC CNBP ATN1 PRNP COMP ATXN3 DMPK C9orf72 TBP AR GIPC1
Column: 41531_2025_1188_MOESM2_ESM.xlsx-Supplementary_Table_2_RE_summar-Unnamed_1; 41531_2025_1188_MOESM2_ESM.xlsx-Supplementary_Table_3_RE_summar-Unnamed_1

Paper: PMC12661016
